Source: Rummagene, which extracts columns of genes from supplementary tables. Genes are given as human symbols even where the study used another organism, and not in the table's order.

Genes (80): ADCY2, ADRA1A, ARHGAP8, BAIAP2L2, BCAM, BST2, C5AR1, CAP1, CAP2, CD38, CD70, CHN1, CHRNA6, CHRNB3, CSNK1E, DEK, DFFA, DKKL1, EXT1, F2RL3, FGF17, FGF20, FLT3LG, FPR3, GNRH1, GRK4, GTPBP1, IGFBP5, IL2RB, IL7R, INHA, KIF13B, KIR2DL4, KIR3DL1, LGALS1, LHB, LILRB4, LRP12, MAP2K1, MAP2K3, MAP2K7, MAPK1, MTSS1, MYO10, NOSTRIN, NSMAF, OSM, PAG1, PDE11A, PDE7A, PDPN, PLAUR, PPP2R2C, PPP4R1, PPP5C, PRDM4, PRR5-ARHGAP8, PTK2B, PTPN6, PXN, RAC2, RAN, RANBP1, RANGAP1, RIPK2, ROCK1, SAG, SH3BP1, SIRPG, SOX4, STK3, STX2, TLR6, TNFAIP6, TNFRSF10B, TNFRSF10D, TRAF5, TRIM55, TRIM63, YWHAZ
Column: JCMM-24-5213-s004.xlsx-Insensitivity_to_Antigrowth_Sig-Unnamed_1
Caption: antigrowth signals significantly (P‐value < .01) shared common GLCRPs in OSCC (Figure 3B, Table **S4**)  Table S3  Click here for additional data file

Genes (21): APBB2, ATF5, BAG4, CD38, GNRH1, HELLS, HSPD1, IL2RB, MIF, NKX3-2, PRAME, PRAMEF17, PRNP, PSMD14, PSMD9, PTK2B, RIPK2, TFAP2A, TNFRSF10D, TWIST2, YWHAZ
Column: JCMM-24-5213-s003.xlsx-Evading_Apoptosis-Unnamed_1
Caption: samples, and all values were log2‐transformed. All the download links were included in Table **S2**  Table S2  Click here for additional data file

Genes (25): CSNK1E, ERCC2, LIG1, MAD2L2, NBN, PCNA, PNKP, POLD1, POLR2K, PPP5C, RAD1, RBX1, RFC1, RFC5, RUVBL2, SFPQ, SMARCB1, SMC1B, SMG1, SUMO1, TCEA1, UBE2W, UBR5, XRCC1, XRCC6
Column: JCMM-24-5213-s003.xlsx-Genome_Instability_and_Mutation-gene
Caption: samples, and all values were log2‐transformed. All the download links were included in Table **S2**  Table S2  Click here for additional data file

Genes (105): ACVR1, ADCY2, ADORA2A, ADRA1A, APBB2, ARHGAP8, BAIAP2L2, BCAM, BST2, C5AR1, CAP1, CAP2, CD38, CD70, CDC6, CHN1, CHRNA6, CHRNB3, COPS8, CSNK1E, CTBP1, DEK, DFFA, DKKL1, EEF1E1, EMP3, EXT1, F2RL3, FGF10, FGF17, FGF20, FLT3LG, FPR3, FRZB, GAS2L1, GNRH1, GRK4, GTPBP1, IGFBP5, IL2RB, IL7R, INHA, JARID2, KIF13B, KIR2DL4, KIR3DL1, LGALS1, LHB, LILRB4, LRP12, MAP2K1, MAP2K3, MAP2K7, MAPK1, MTBP, MTSS1, MUL1, MYO10, NOSTRIN, NPPB, NPPC, NSMAF, OSM, PAG1, PDE11A, PDE7A, PDPN, PLAUR, PPP2R2C, PPP4R1, PPP5C, PRDM4, PRR5-ARHGAP8, PTK2B, PTPN6, PXN, RAC2, RAN, RANBP1, RANGAP1, RBPJ, RIPK2, RNF139, ROCK1, SAG, SH3BP1, SIRPG, SIX5, SMARCB1, SOX17, SOX4, SSTR3, STK3, STX2, TESC, TFAP2A, TLR6, TNFAIP6, TNFRSF10B, TNFRSF10D, TRAF5, TRIM55, TRIM63, TWIST2, YWHAZ
Column: JCMM-24-5213-s003.xlsx-Insensitivity_to_Antigrowth_Sig-gene
Caption: samples, and all values were log2‐transformed. All the download links were included in Table **S2**  Table S2  Click here for additional data file

Genes (99): ADCY2, ADRA1A, ARHGAP8, BAIAP2L2, BCAM, BST2, C5AR1, CAP1, CAP2, CD38, CD70, CHN1, CHRNA6, CHRNB3, CLEC11A, CRKL, CSNK1E, DEK, DFFA, DKKL1, E2F3, EXT1, EXTL3, F2RL3, FGF17, FGF20, FLT3LG, FPR3, GCNT2, GNRH1, GRK4, GTPBP1, HAS2, ID4, IGFBP5, IL2RB, IL7R, INHA, KIF13B, KIR2DL4, KIR3DL1, KLB, LGALS1, LHB, LIFR, LILRB4, LRP12, MAP2K1, MAP2K3, MAP2K7, MAPK1, MTSS1, MYO10, NOSTRIN, NRG1, NSMAF, OSM, OSMR, OSR2, PAG1, PDE11A, PDE7A, PDGFB, PDPN, PLAUR, PPP2R2C, PPP4R1, PPP5C, PRAME, PRAMEF17, PRDM4, PRR5-ARHGAP8, PTK2B, PTPN6, PXN, RAC2, RAN, RANBP1, RANGAP1, RIPK2, ROCK1, RPS9, SAG, SH2D3A, SH3BP1, SIRPG, SOX4, STK3, STX2, TLR6, TNFAIP6, TNFRSF10B, TNFRSF10D, TRAF5, TRIM55, TRIM63, TSPYL5, WNT7B, YWHAZ
Column: JCMM-24-5213-s003.xlsx-Self_Sufficiency_in_Growth_Sign-gene
Caption: samples, and all values were log2‐transformed. All the download links were included in Table **S2**  Table S2  Click here for additional data file

Genes (10): C6, FGF10, FZD4, GATA4, HAS2, HEY1, PTK2B, RRAS, SOX17, TEAD2
Column: JCMM-24-5213-s003.xlsx-Sustained_Angiogenesis-gene
Caption: samples, and all values were log2‐transformed. All the download links were included in Table **S2**  Table S2  Click here for additional data file

Genes (48): ADAM2, ADAM23, ADAM9, ADAMDEC1, ADAMTS12, BCAM, CDH6, CELSR1, CTHRC1, DGCR2, DRD5, EPHA8, FERMT1, FGF10, FLRT3, FPR2, FZD4, HAS2, HEY1, ITGA4, ITGB6, IZUMO1, LOXL2, MAP2K1, MTSS1, MYBPC1, MYBPC2, NRG1, PDGFB, PRPF40A, PVR, PXN, RBPJ, SIGLEC10, SIGLEC12, SIGLEC14, SIGLEC7, SIGLEC9, SIRPA, SIRPG, SOX17, SPACA4, SPON2, SYMPK, TEAD2, TNFAIP6, TNXB, WNT4
Column: JCMM-24-5213-s003.xlsx-Tissue_Invasion_and_Metastasis-gene
Caption: samples, and all values were log2‐transformed. All the download links were included in Table **S2**  Table S2  Click here for additional data file

Paper: PMC7205782
